Paper: PMC12630751 (part 1 of 2)
Source: Rummagene, which extracts columns of genes from supplementary tables. Genes are given as human symbols even where the study used another organism, and not in the table's order.

Column: 41540_2025_602_MOESM2_ESM.xlsx-Evading_Apoptosis-RICTOR
Genes (853): DDRGK1, LHX3, CCN1, LEF1, NAA38, SLC25A31, WNT7A, PTMS, KDM2B, XPNPEP1, NAA16, CD44, BECN1, AURKB, NRBP2, TLE1, FGF10, TCF7L2, TPT1, BAG1, ITPKB, FFAR4, STIL, MAPK7, ERFE, DLL1, KLHL20, TGFBR1, RELA, SHH, PLCG2, CCL21, FANK1, TEX11, CLU, NME5, CPEB4, HPN, BRAF, PROC, CD74, HNF1B, PRAP1, PTRH2, SNCB, SMAD5, RB1, AR, MAD2L1, SIX4, PRDX2, BNIP2, GPRASP3, CD28, CIB1, POU3F3, INS, BID, IL1A, HCK, HMGB2, SELENOS, WDR73, NR1H4, MAZ, SMO, ING2, SLC25A5, DNAJA1, AVEN, APOE, FZD1, WFS1, CDKN1A, TAX1BP1, FHL2, CIAPIN1, DDR2, AIFM2, FGFR2, HDAC2, SNCA, ARG2, ARAF, PRKCA, PLXND1, CSF1R, BNIP1, GDF5, ST6GAL1, ZFAND6, SLC7A11, ZNF16, DNAJA3, CD40LG, CIDEA, MUC1, IL6, BTC, SNX6, CTNS, NUPR1, FZD3, TNFRSF18, RRN3, ADAR, UBE2Z, SH3RF2, MDM2, BAX, CCL19, SYCP2, PTK2, LTF, MAP2K5, BABAM2, NRP1, SIRT1, FATE1, GRN, HCLS1, RTKN2, DRAXIN, MED1, BFAR, MAP4K4, UNG, MEIS3, LGALS3, PROP1, AMBRA1, NTSR1, INSL3, RHBDD1, MAEA, QARS1, BCL11B, DDIAS, USP47, ITPRIP, MET, SHC1, TXNDC5, ZNF385A, PIM1, PRAMEF2, CDKN1B, WNT16, NR2E1, SUPV3L1, GLI3, PTCRA, HSF1, IL6ST, TNIP2, AVP, HERPUD1, HSPB1, MIEN1, CD38, FOXC2, TBX3, NOD2, LILRB1, VIP, PF4, TFAP2D, IL1B, PRDM9, DKK1, CHL1, IGF1, HSP90B1, BAG5, SYVN1, BMP7, MAGEA3, HNRNPK, AQP1, SIRT5, EN2, SETX, NTRK1, MAGEA4, PAX7, CORO1A, PKHD1, MYOCD, PAGE4, RPS6, CHST11, MICAL1, APOH, PRNP, BARHL1, GAS6, NKX2-6, DAB2, GBE1, PSMC5, FGB, CDKN2D, PAK4, TRAF2, ASIC2, MERTK, NCKAP1L, SET, SNAI1, TRIM32, PTPN1, TNFAIP8, BIRC2, NDUFS3, XIAP, ZC3HC1, RAD21, RHOA, RB1CC1, SOX10, SON, TFAP2B, FZD9, PSMG2, SRC, INTS1, MARCHF7, SYCP2L, SERPINB9, ITGA6, ABL1, PEPD, HIGD1A, GREM1, MDM4, SOX9, NPC1, RRM2B, PIM3, BCL2, CAV1, EEF2K, HSPA5, CSNK2A2, MRE11, ATOH1, CLEC5A, RAF1, FOXP1, IER3, GLO1, PPARGC1A, PIK3CA, NNT, PRKCD, HSPA1B, MALT1, MECOM, IL10, NUGGC, TSLP, PAX2, RNF157, AKR1A1, MGMT, PRLR, HRAS, PRKAA2, MYO18A, PRDX3, PRAMEF1, NFKB1, HTR2B, KRIT1, CREB3L1, NR4A2, KIF14, TYRO3, PELI3, NKX3-2, PTPRZ1, PINK1, PIAS1, LAPTM5, FABP1, PTGFR, NOC2L, PPIA, SOCS2, DYRK3, PIH1D1, HIGD2A, CCR7, AMIGO2, BIRC6, TNFRSF10D, MSH2, TMF1, IL7, CDH5, NTRK2, ASCL1, CCND1, YAP1, CEACAM6, PSME3, GRINA, NOTCH1, CRYAB, POU3F4, ATF4, DDX3X, PIDD1, EYA4, GPX4, APIP, IRF7, WNT4, DHCR24, HMGN5, MNT, RPS6KA1, PA2G4, BCL2L2, GHITM, IDO1, TGFB3, FOXC1, AARS1, FKBP8, CXCR2, FAIM, ARHGAP10, OPN3, NAIP, TFAP2A, TAF9B, NME2, KRT18, GATA1, CFL1, YBX3, DAD1, PRR5, FLT4, HIP1R, RGL2, SPHK1, DPP9, MAEL, TNFAIP3, TMEM109, CITED2, ADA, SOX8, PRKAA1, SMAD3, ARHGDIA, ZNF268, CXCL12, MAPK8IP2, MAPK8IP1, RGN, PTH, HTT, WNK3, ORMDL3, MTNR1B, BNIP3, PIK3R1, KHDC3L, RNF34, PIP, TWIST1, VEGFA, CBL, SCRT2, ASNS, LTK, SLC40A1, SOCS3, PPIF, PAK5, DLX1, PTMA, KANK2, NTF3, AURKA, NOS3, TCL1A, KIT, TIMP1, LAMTOR5, DDAH2, EYA1, AREL1, RPS6KA3, AGO4, HTATIP2, ZNF304, CRYAA, PLK3, LEP, FLNA, FYN, STRADB, GATA3, CFDP1, ANKLE2, HIPK3, DPEP1, CTSH, ATAD5, TBX1, BCL2L10, GPI, MSX2, THOC6, SMG9, EIF2AK2, BCL10, RPS6KB1, PRKCG, ERCC5, UCN, PLK2, PARL, PIM2, SYNE1, PTTG1IP, FCMR, ATF5, AKT2, HSPA9, CX3CL1, MT3, ACTC1, ST3GAL1, SERPINE1, MAPK8, PRKCH, CREB1, PRKDC, CLN3, CDC73, BCL2L1, IL7R, NAA35, ACKR3, FNIP1, BRCA1, ERBB4, PELI1, RASA1, ERBB2, SMAD6, NKX2-5, STK40, FAIM2, GOLPH3, IL2RB, UCP2, ENO1, BIRC7, PCDHGC3, VDAC1, PPARA, PTK2B, HAX1, SFRP2, STXBP1, MTDH, OSR1, SEMA5A, PRKCI, F2R, BIRC5, CREB3, TEK, ZC3H12A, RACK1, PSEN2, HMGA2, ALB, EFNA1, TSC22D1, MYC, PHIP, PIK3CG, MSX1, RIPK1, SEMA3E, PDE3A, ISL1, CSNK2A1, GPAM, ITGAV, ASAH2, SLC1A1, SIAH2, BCL2A1, ATAD3A, IVNS1ABP, ITCH, TMEM14A, PYCR1, COMP, ARL6IP1, BMP5, CCND2, CAPN3, PEA15, SFN, CCL2, JAK2, PRKCQ, KDM1A, PDPK1, GCLM, PLK1, IGBP1, ADPRS, LAMP3, SLC25A4, ANXA5, CTNNA1, MUTYH, UBE2B, ADNP, HYOU1, UFL1, CTTN, LIMS2, NQO1, MAG, MAPKAP1, ZPR1, PRELID1, TREM2, LHX4, PROK2, PIK3R3, KRAS, PLAUR, VTCN1, YWHAZ, PDCD4, CASP8, CD27, NOTCH2, HDAC3, TMEM161A, MAP3K12, IGF1R, PAK2, NMNAT1, EYA3, DDB1, CFLAR, FGF21, MPV17L, SLC35F6, CSF2, STAMBP, CLN8, MEF2C, SIRT4, NFE2L2, ADAMTS20, TNFSF18, CEACAM5, FOXE3, VHL, NONO, CDK1, GATA4, FMN2, PRKN, TENT5B, GATA6, BAG4, TERT, IL19, EDN1, TMBIM1, HHIP, NIBAN2, CAST, NDNF, PRKCZ, NTF4, ICAM1, RAMP2, CCNG1, API5, GRIA4, ADAM8, TFRC, BCL6, HSPD1, KIFAP3, ALOX12, BMP4, GNAI2, BAK1, ROCK1, BARD1, CHD8, MDK, PPP1R10, OGG1, SLC46A2, ARMC10, GRK5, GCLC, DHRS2, AKT1, PDX1, HIF1A, CARD16, NEUROD1, TMBIM6, MECP2, HAND2, WNT1, ANXA1, FGF20, OPA1, CCR5, CLCF1, CRIPTO, FGF4, UNC5B, NOL3, NPPC, ITGB1, PIK3CB, FOXQ1, SERPINB2, LRP2, IL31RA, BIRC3, POU4F1, COL2A1, URI1, BOK, ADORA2A, AGAP2, BCL2L12, PPT1, CRLF1, MNAT1, CAMK1D, RBCK1, FGF8, TNF, AIPL1, SRSF6, PHB2, TIGAR, CAAP1, AXL, CDSN, PDPN, KDR, MTOR, NDUFAF4, HEY2, ITGB3, SLC39A10, PARK7, VSTM2L, DNAJC5, GBA1, SH3RF1, GSK3B, IL27RA, GHSR, DPP8, AKR1B1, STAT5B, WNT5A, GHRL, CEBPB, DOCK8, CX3CR1, RPL10, CNTFR, HIPK2, ALKBH1, ERBB3, ACVR1, KLF4, RXFP2, THBS1, ZNF830, HELLS, FGG, SLC25A6, KITLG, BAG3, NANOS3, TMIGD1, MYDGF, BMI1, GRIK2, NFATC4, DSTYK, TMBIM4, IFI6, NUP62, GPX1, RNF31, TRAP1, AZU1, ANXA4, LRP6, BNIP3L, FOXB1, PRDX5, SYNGAP1, BAG6, PCID2, MAP2K4, GDNF, PCDHGC4, LRRK2, IRS2, SCG2, FOXO1, UFM1, CBS, FAS, ADORA1, HSH2D, SGK3, GATA2, ANGPTL4, TM7SF3, PSMD10, PRAME, GSTP1, DFFA, EGFR, RNF144B, HTRA2, FSTL1, RPS3A, FGA, CTH, NAA15, PDK4, PLA2G3, PAX8, SPRY2, CTNNB1, PDCD1, SEMA4D, PSEN1, SLC25A27, ARF4, VDAC2, TOX3, SFRP1, SLC7A5, TRIAP1, IL13, NOG, IFIT3, EDNRB, FBXO7, MCL1, IL11, GCG, HSPB6, MMP9, ATG5, SERPINB13, ARHGEF2, ANGPT4, RFFL, XRCC2, CBX4, SIX1, LMNA, FIGNL1, CASP2, TWIST2, LYPD3, ANGPT1, MITF, XBP1, DIPK2A, TJP1, SOD1, DNAJB6, SIN3A, NGF, HMOX1, PCDHGC5, DAPK1, HSP90AB1, LGMN, CLDN7, SLC9A1, CITED1, NPY5R, TP53, OXR1, AHI1, ZMYND11, FXN, CCAR2, JAK3, COPS5, PDCD10, MLST8, NPM1, NUAK2, DNMT1, MPO, BDNF, YME1L1, SNAI2, LIG4, NES, HGF, BTG2, VPS54, CAT, FADD, TXNDC12, EPO, PLAC8, MAPK8IP3, TCIM, BCL3, TMEM215, ACAA2, HDAC1, GFER, TSC22D3, RETREG1, EGR3, PALB2, DNAJC3, PTGS2, EYA2, CARD14, EN1, ITGA5, IHH, WT1

Column: 41540_2025_602_MOESM2_ESM.xlsx-Evading_Immune_Detection-KLRC2
Genes (856): PAWR, MAP3K1, MS4A1, BIRC2, SCARA3, PTPRS, GRB2, MASP1, IL23A, HLA-C, SASH3, SH2D1B, IL1B, C4A, TRIM25, NLRP10, MLH1, FCGR2C, SPN, MAP2K7, IL1R1, ADAM8, EPHB2, HLA-DQB2, FCN2, TESPA1, TXK, TRIM15, PARP14, ADORA2B, PLA2G3, NCR1, FFAR2, CACTIN, PRKD1, CXCL13, SPNS2, ENPP3, PUM2, OTOP1, EIF2AK2, BPIFB1, CLEC7A, EXOSC6, NOP53, BANK1, EREG, RIPK3, SIRT1, NINJ1, MALT1, TNFRSF14, PAK2, PLD2, XRCC6, PRKCH, STAP1, MAPKAPK3, HLA-DQA2, PIK3CD, FYB1, FGR, TAP2, LAT2, TRIM41, DENND1B, FOSL2, ITCH, TTLL12, LRCH4, C4BPB, USP50, SMCR8, CD274, COLEC10, MAP3K7, TRIM21, MSH2, FOXJ1, PLSCR1, CDC37, PRKCB, DHX9, CD177, IL20RB, IRF7, ALPK1, CD200R1, KCNN4, IL6, PYCARD, MKRN2, CBLB, GAB2, ZDHHC12, STXBP2, ADAR, LTF, BIRC3, DDX60, PTPRD, HLA-DMB, CFHR1, PDE4D, LYAR, FGL2, CFD, TNIP2, ERBIN, PIGR, MNDA, GIGYF2, CD8B2, UNC93B1, MAP2K4, MUL1, ARG2, POLR3B, HLA-F, IL15, POLR3F, CCR7, GSDME, PLK2, EP300, RNF135, TRIM56, STOML2, BAX, PTPRJ, TIFA, SHB, IL40, EIF2B4, CD1C, LAT, CTLA4, PKN1, TREM2, CLCF1, FKBP1A, SUSD4, DUSP10, TLR2, SLAMF6, CD84, PIK3R1, GPLD1, YTHDF3, FOXP3, FCN1, DDX3X, CNOT7, NOD1, RIGI, LIMK1, ATAT1, TRPM4, THOC1, LILRB4, CLEC6A, TLR8, EIF2B3, FOSL1, FCGR1A, NFKB1, TREM1, POLR3D, CMKLR1, PPP2CA, RELA, PAXIP1, SERPINB4, CD79A, IKBKB, CFH, PHB2, CFI, KLRC1, F2RL1, AURKB, NCR3LG1, LSM14A, RAB11FIP2, INPPL1, KHDRBS1, OTUD4, HLA-A, KLRC3, CASP8, SLC11A1, USP15, XCL1, SLC39A6, USP29, PRKDC, RBM47, PDCD1, FES, CACNB3, FOXF1, IL23R, KIT, CD47, PYHIN1, LIPA, CRK, USP38, TRIM5, NLRC4, MEFV, CD300A, OTULIN, LY96, PAK3, CLEC12B, PGLYRP1, ERMAP, CASP1, FOXP1, TRIM11, JUNB, LILRA4, ITK, CD86, C4B, MARK4, TRIM3, SVEP1, FPR1, ZCCHC3, TGFB1, NLRC5, PUM1, IL21, TBX21, FCGR3B, SERPING1, ABL1, TNIP1, FZD5, CD3G, HLA-DOB, ZC3H12A, PTPN1, AGER, C1RL, BCAR1, LRRC19, WNK1, NECTIN2, ZBTB7B, KMT5C, BTN3A3, PLA2G5, RGCC, PTAFR, DTX4, NLRP2B, SPHK2, COLEC11, C3AR1, CTSS, MASP2, CFHR5, CD38, CD8A, HLA-DPB1, RC3H2, RIPK2, GBP5, COLEC12, MAPK8, MATR3, PIANP, IRF1, SMPDL3B, SH2B2, HLA-DRB5, APPL2, ZBTB1, TLR10, SLAMF9, TLR3, CFB, SEC14L1, IL33, N4BP1, KLK5, CLEC4E, PTPRC, TKFC, ITGB2, CFHR4, VAMP7, UBQLN1, CD33, NLRP1, C1QB, NPY5R, ESR1, USP18, ELF1, CAV1, KMT5B, WAS, NFATC2, IFI16, IL4I1, RPS6KA3, PPARG, FCGR2B, CYRIB, C8G, INPP5D, HLA-DRA, CARD8, TRIM6, TMIGD2, ZAP70, IL17F, CMTM3, NONO, S100A14, NOD2, CD96, CD300LF, NLRP3, PDE4B, CLEC4D, PRKCZ, TLR7, SIRT2, SERPINB9, PTPN6, PTPN11, BATF, XRCC5, AP1G1, ATG12, TICAM2, CEACAM1, THEMIS, STX4, LGALS3, ICOSLG, PPP6C, ULBP2, TSPAN6, FYN, STK11, BTN2A2, MYD88, TNFSF18, ZDHHC18, KARS1, GPX1, NR1D1, IL10, LPXN, PGLYRP3, TNFAIP3, CLNK, LGR4, CCR2, FLOT2, KLRB1, PARP1, HSP90AA1, PPP3CB, CD3E, PJA2, PRAM1, MICA, BCL2, GCSAM, IDO1, RPS3, HRAS, CFP, CD46, EZR, SRC, PYDC1, GPR151, APPL1, EXOSC3, KIR2DL4, BTN3A2, GCSAML, NFKBIZ, HLX, BTN2A1, LILRB2, IRF4, PHB1, TLR4, ULBP3, FUT7, CD36, PLCL2, PARK7, ALOX15, RAB29, PRNP, TRIM31, SFPQ, CYBA, SKAP1, GPATCH3, AKT1, FCHO1, MAD2L2, FADD, FCN3, MED1, C1S, TLR5, CHUK, NLRP4, JAK2, CRTAM, ZNFX1, SLC22A13, RSAD2, CCL19, PLCG1, RPS19, FCER1A, RAET1E, LBP, AMBP, PSMA1, IL13, ITGAM, AHR, FBXO38, EVPL, HLA-DPA1, TNFSF4, CR1L, IL27, PSPC1, APLF, GBP1, FERRY3, CEP63, IL18RAP, KIR2DL1, GATA2, ADA, SLC39A10, IFNG, AP3B1, RASGRP1, PSMB4, GBP2, TYK2, CLU, PGLYRP2, LRRC14, CD247, DCST1, KCNJ8, SCIMP, PMS2, LEP, HRG, BLK, LYN, FLOT1, CD160, CD28, GFER, HLA-G, PLA2G4A, GPR108, KRT1, METTL3, TEC, CR1, ZP3, NFAM1, BTNL9, CR2, EIF2AK4, TRIM62, PARP3, C1QBP, TRAF6, ATG5, NPLOC4, CASP6, NAIP, MAPK9, NAGLU, FCRLB, PHPT1, RHBDF2, HMSD, SLA2, CPTP, SLC15A2, PQBP1, SOCS5, TNFRSF21, INAVA, RABGEF1, CD200, LTA, ACOD1, HHLA2, C1QC, SOS1, LILRB1, IFI35, CD80, KLK3, BAG6, IL6ST, SAMHD1, CD40, LAG3, C1R, CGAS, EIF2B2, GATA6, PPP2R3C, CRKL, WDFY1, HMGB1, LAX1, TREML4, FAM3A, B2M, INS, CD19, SPPL2A, CSK, TRAF2, SELENOS, NFKBID, BTN3A1, MAPK1, PARP9, TFRC, RAET1L, ANXA1, TRAFD1, BCL10, RNF185, C8B, HFE, ELANE, IL4R, NCKAP1L, STXBP1, C7, FPR3, PLEKHA1, HSPA8, CREBBP, CACNB4, NLRC3, KLK7, ADCY7, LILRA2, TNIP3, RTN4, EPG5, DUSP22, PLA2G1B, IFIH1, IL13RA2, CD74, SPG21, EIF2B1, PRKCD, PCK1, IGL, TARBP2, NSD2, LOXL3, IRAK3, VAV1, BCR, NLRX1, HLA-B, UBASH3A, IL12RB1, HEXIM1, ECSIT, CD3D, VSIG4, TIRAP, C5AR1, UBE2K, CD79B, GATA1, SLC15A3, SHLD2, SLC15A4, FBXL2, COL3A1, TNFSF13, LCK, OAS3, PELI1, PGC, RAET1G, IRAK4, TASL, CTSG, GFI1, SMAD7, BMX, HAVCR2, IRF3, ADGRE2, VAMP8, RIF1, ASCL2, SHLD1, ANKRD17, FYB2, MAPK10, CNR1, CD5L, TRAF3, CD4, HSPD1, ENTPD7, BTK, MEF2C, SMAD3, IRAK1, HSPA1B, MAVS, TMEM126A, VAV3, C5, PLA2G2D, GRAMD4, CD1D, HLA-DQB1, TGFB2, FGL1, SARM1, SAMSN1, PDPK1, IL7R, TRAT1, STAT5B, DHX58, BTN1A1, YWHAZ, C6, SHLD3, EIF2B5, ARID5A, PRKCQ, DHX33, IL12B, WNT5A, PIK3AP1, CD226, APOE, ARG1, RBCK1, RAC2, RIOK3, FPR2, NEK7, IFNA2, PTPN22, WDR41, LGALS9, MBL2, LAMP1, HLA-E, DRD2, UBE2N, SLC46A2, CADM1, ZBP1, CD59, STMP1, A2M, C9, IRGM, CD14, HLA-DQA1, ARRB2, RARA, SUPT6H, CARD9, C3, SPI1, DGKZ, SPPL3, STING1, CD1B, SLAMF1, CLPB, PIK3CA, STAT2, PLCG2, TLR6, NR1H4, BRCC3, MAP2K6, C4BPA, CD55, POLR3G, POLR3C, REG3G, BCL6, HCK, ZNRF1, TNFSF13B, NMI, IL27RA, SIN3A, RBM14, TLR1, IL18, CD22, FCGR3A, PAK1, KLHL6, RNF125, HMCES, RFTN1, HLA-DOA, NLRP6, DNASE2, PRKCE, RC3H1, TOMM70, FURIN, DUSP3, PRKD2, CD8B, SPINK5, C8A, STX7, SPPL2B, HCST, GATA3, CTSH, NDFIP1, MAPKAPK2, CLEC4G, XIAP, NR1H3, SLAMF8, IL18R1, BTLA, PCBP2, NCF1, EIF4E2, SYK, HMGB2, LACC1, FER, NR4A3, LCP2, OASL, IPO5, ERAP1, JAK3, BTNL8, FCER1G, DAB2IP, IL33R, NFKBIL1, RNF31, CD276, GRN, CD1A, NR1H2, HPX, MYO1G, PTPN2, PLPP4, FCRL3, BLNK, FCGR2A, BTNL2, ZNRF4, SNX4, TNF, YTHDF2, MFHAS1, VTCN1, TRIM27, BANF1, CD1E, PLA2G6, BTNL3, IRAK2, C5AR2, UNC13D, TYRO3, THY1, MAPK14, TYROBP, CARD11, FCER2, VAV2, CFHR2, SH2D1A, PSEN1, LAPTM5, THEMIS2, STAT6, MOG, C2, YES1, TICAM1, PVR, ISG15, UFD1, LRP8, AKIRIN2, MICB, VSIR, CSNK1A1, CD81, CYLD, NAGK, HLA-DRB1, CFHR3, GPR17, ULBP1, HLA-DMA, TBK1, XBP1, ECM1, NFE2L2, MR1, PTK2, TP53BP1, OAS1, AIM2, P2RX7, IL12A, ZDHHC5, KLRD1, BRAF, NFKBIA, NCR3, CLC, ATAD5, TNFRSF1B, C1QA

Column: 41540_2025_602_MOESM2_ESM.xlsx-Genome_Instability_and_Mutation-GTF2H1
Genes (769): MCRS1, NSL1, SSRP1, SMC4, PMS2, TIMELESS, UBE2V1, MUS81, HMGB3, GTF2H2, MPG, MND1, VCPIP1, UBE2T, CHMP2B, SMG1, FAAP24, CHTF8, PRDM9, CDC20, WAPL, SYCE3, POT1, TP53, NUDT1, MDC1, ESPL1, RECQL4, MCM6, MAP10, ANKRD53, GTF2H3, ANKRD31, DHX36, RAD52, KIF25, HSP90AA1, MRE11, NEIL3, KMT5C, FZR1, CDC7, CHD4, ACIN1, FANCD2, TERF1, SIRT6, SYCE1L, HROB, AUNIP, GCNA, HORMAD2, NCAPD3, WRNIP1, UBE2V2, KNSTRN, OIP5, KIF23, TERB2, RFC5, IHO1, ASCC2, PHB2, MSH5, PSMC3IP, NCAPH2, POLI, CENPN, SPIDR, STAG1, OTUB1, RNF168, MCMDC2, PLK1, GTF2H4, RNF169, HSF2BP, CLASP2, H1-4, ENDOV, BOD1, MSH3, FAAP20, NUCKS1, CHAF1B, HMGB1, KIF4B, SIRT2, ZNF207, CHMP4A, SFR1, RECQL, WDR48, SMARCAD1, MTA1, POLB, FANCL, RAD54B, ADPRS, KDM4A, H2BC1, ABRAXAS2, MEIKIN, STUB1, BCCIP, ACTL6A, CEP55, CHEK1, UPF1, DOT1L, FEN1, VPS4A, CYREN, KIF18A, POLM, APTX, CHMP3, CDK9, HMGA1, CENPV, HDGFL2, SAMHD1, VCP, FBXO6, CDK7, TFPT, PARP10, PRC1, TDP2, TUBG1, ATRIP, CDC23, RPA3, H1-6, CSNK1E, NUSAP1, SYCP1, EME1, FANCC, INO80D, MISP, RAD21L1, MEIOC, FBH1, PCLAF, H1-8, FANCB, RNF212B, MCM9, SHLD1, FH, HNRNPA2B1, POLD3, KMT5A, GPER1, PIAS4, DCLRE1C, TDP1, KDM2A, HAT1, ABL1, EYA2, USP43, RAD23B, MAP9, DKC1, USP45, APEX1, VPS4B, KIF14, RAD21, ESCO2, UBE2W, ZBTB1, KIFC2, NEK2, NUP107, BABAM1, POGZ, MMS22L, ZMYND8, KIF4A, ATP23, CHMP5, CLSPN, POLK, SEM1, UBE2D3, EML3, MSH4, MYBL2, ZBTB7A, KIF2C, ITGB3BP, CIB1, NONO, GTF2H5, RECQL5, CENPW, AGO4, DIS3L2, NTHL1, CDC45, RFWD3, ZFYVE26, CRY2, WRN, BRME1, ERCC2, DNTT, POLL, RAD17, RAD51B, PIBF1, POLA1, ATM, CHEK2, SMC1A, CHRNA4, ITPA, APLF, ARHGEF10, TEX11, ERCC1, NHEJ1, TONSL, RAD51D, BTG2, KIF18B, CTC1, XRCC4, BRCA2, SYCE1, CENPF, POLD1, RAD50, SLC30A9, HUS1B, SYCE2, FANCG, H3-3A, RBBP8, AP5S1, EPC1, HMCES, AP5Z1, PUM2, SMARCAL1, XPC, TENT4A, XNDC1N, ESCO1, H1-3, HFM1, AAAS, EML4, CENPX, PSMD14, PARK7, TDG, HHEX, CDKN2D, PRMT6, XRCC1, TINF2, MIS18A, CENPO, KAT6A, AKAP8, KIF11, NSMCE4A, CNOT12, KAT5, ERCC8, ACTR5, XRCC3, SUPT16H, ERCC5, ERCC6L2, HORMAD1, CCNB1, EP400, STAG2, GEN1, HUS1, HERC2, DFFB, MEIOB, PMS1, POLD2, LDB1, TOP3A, MEN1, RAD51C, SMARCA5, STAG3, RNASEH2C, RMDN1, UVRAG, RAD9B, SHOC1, TICRR, RUVBL2, DCTN2, CHD8, NUP62, PELO, EHMT2, MBTD1, TRRAP, PPP2R1A, WDHD1, NEIL1, ZWINT, TOP1MT, BECN1, CENPC, HMGB2, TRIP12, DDB1, ZGRF1, NASP, KASH5, DYRK1B, CENPE, TEX15, RMI2, ANKLE1, MNAT1, NFRKB, RAD23A, USP3, UFL1, CHTF18, TRIP13, RAD18, MCM8, MORF4L1, ACTR8, NAV2, SETMAR, TTN, CGAS, MCM3, CENPH, PALB2, NPM1, COMMD1, SWI5, SPICE1, HINFP, SPO11, DCLRE1B, NUP133, P3H4, CHMP1B, HMGA2, POLG, USP10, ASF1A, UIMC1, RB1, GOLGA2, REV3L, RAN, INO80B, RHOA, DTL, ATRX, REV1, CCNE2, HELB, PARG, CUL4B, UCHL5, EEPD1, MSH2, BRIP1, MUTYH, UNG, PCNA, LIG1, HSP90AB1, TTF2, ERCC4, AURKC, PARPBP, SETD2, CHMP6, CDCA5, SHPRH, LIG4, CHMP2A, POLE, BRCA1, BARD1, XAB2, MCM5, APEX2, RHNO1, RRM1, HELQ, NPR2, EZH1, RFC4, GGN, CHAMP1, USP47, HSF1, EZH2, INCENP, NABP2, MAD1L1, GINS3, PINX1, TERF2, USP28, INTS3, RFC3, NUDC, MBD4, GINS4, RUVBL1, MMS19, MARF1, KDM4D, MC1R, SMCHD1, PTTG1, EPC2, SGO2, HMGN1, AXIN2, ALKBH2, KMT5B, PRM3, CENPI, CCNE1, MTERF1, H2AC25, PIF1, CCNB1IP1, TOP2B, STN1, PRICKLE1, KIF3B, TERT, MAU2, NCAPG2, CINP, ALKBH1, WDR33, MPND, RNASEH2A, HSPA2, EXD2, NSMCE2, USP1, NOP53, PRPF19, ZNF830, MYC, LATS1, RPS3, DDX3X, POLD4, CEP192, FANCA, ZMPSTE24, SYCP2, SMC2, UVSSA, PAXX, G3BP1, TEP1, KIN, MAEL, BUB1B, KLHL22, PARP9, POLH, EXO5, TELO2, MCM4, NSMCE3, HJURP, ERCC6, TERB1, CDC5L, BOD1L1, MSH6, PRKDC, NHP2, CHMP4B, PRIMPOL, EYA1, RNF111, PURA, PSME4, PPP4C, NDC1, ALKBH3, CHAF1A, EXO1, SP100, PDS5B, PNKP, USP7, CENPK, RAB11A, ASCC1, CDCA8, PARP1, H1-5, KIF22, IFFO1, RACGAP1, TOP3B, TP73, RNASEH2B, DNA2, SUGT1, LIG3, FAM111A, RRM2B, KIFC1, MAD2L1, ZRANB3, GINS1, PPP5C, TFIP11, SIRT1, SUPV3L1, TOP1, SMC5, SFPQ, RPA2, NCAPH, TTC5, DHX9, YY1, CENPT, MCM7, RMI1, MAD2L2, NAA10, LTO1, SLF2, SUMO1, PCID2, FTO, CETN1, DDX1, HLTF, CDK1, ATR, SHLD2, HDAC8, MIS12, CDC14B, ANXA1, NYNRIN, DCLRE1A, EME2, SMC6, XRCC6, GINS2, BUB1, RPA4, NAA50, MLH1, CHD1L, DDX11, PSRC1, BAG6, WRAP73, KAT7, JMY, FANCE, DMAP1, NPPC, NBN, PDCD6IP, SPRTN, NEIL2, RTEL1, KIF2A, TOPBP1, ERN2, DTX3L, NIPBL, CDT1, HPF1, SUN1, UBE2A, MGME1, ETAA1, CHMP4C, RAD1, NABP1, RIF1, MCM2, TAOK3, INO80, DDB2, SPDYA, ZSWIM7, PWWP3A, ABRAXAS1, FAAP100, PTGES3, NOP10, EMSY, CETN2, GAR1, BACH1, NSMCE1, TEX264, CENPP, SPAG5, RCHY1, RBX1, PDS5A, ACD, RFC2, ERCC3, EYA3, WRAP53, TREX2, TP53BP1, TEN1, FANCM, TERF2IP, DLGAP5, RNF138, XRCC5, SLF1, FBXW7, MCMBP, FLNA, ATXN3, FMR1, RAE1, CUL4A, DTD1, MEI4, RNF8, CCDC61, NUP98, ZSCAN4, SHLD3, PRM2, CENPA, TWNK, ZW10, ZNF365, DMC1, CEP164, PARP3, SSBP1, DHX30, KPNB1, TAOK1, PHF13, SIRT7, H1-0, TRIM28, AKAP8L, RNF212, H1-7, USP44, INIP, AIFM1, MAPRE1, SPDL1, RAD51, BRCC3, TNP1, INO80C, RAD51AP1, H1-10, MLH3, RFC1, PAXIP1, RAD9A, NUF2, MRNIP, CLASP1, POLE2, KATNB1, UBE2B, POLR2I, LSM14A, AURKB, NCAPD2, POLDIP2, KNTC1, UBE2N, INO80E, BLM, H2AX, TUBG2, FIRRM, UBR5, REXO4, SMC3, CHMP1A, USP51, MORF4L2, TCF7L2, EID3, TEX14, DSN1, POLN, ZBTB48, POLQ, GEM, SMUG1, UBQLN4, MAJIN, KNL1, ZCWPW1, BIRC5, TPX2, ZNF668, GTF2B, SMC1B, CUL3, PRM1, SPATA22, IGHMBP2, SETX, CDK2, MZT1, MACROH2A1, MGMT, BABAM2, TEX12, PARP4, GADD45A, SWSAP1, EYA4, NUP155, RPA1, SEH1L, XRCC2, FANCI, ASCC3, OGG1, SLX4, FOXM1, OFD1, TOP2A, GTF2H2C, SGO1, TRAIP, HUWE1, NCAPG, XPA, DSCC1, ZNF827, NDC80, REC8, RAD54L, H1-2, NSD2, CHMP7, FAN1, PARP2

Column: 41540_2025_602_MOESM2_ESM.xlsx-Limitless_Replicative_Potential-ABL1
Genes (60): LMNA, PRKCD, CDKN1B, BRCA2, KAT6A, ZMIZ1, TBX3, CITED2, ID2, NPM1, MAPK9, MAP2K3, MAP2K1, WNT16, MAP2K7, PRELP, IGF1R, HMGA2, CDK2, MAPK11, NSMCE2, KAT5, BMAL1, SRF, MAPK10, H2AX, FBXO4, MAP2K6, ECRG4, NUP62, MAP2K4, SMC6, MAP3K5, WRN, ULK3, CDKN2A, PML, DNAJA3, MAPK8, CALR, CDKN1A, SIRT1, PRMT6, TBX2, TOP2B, TP63, MAPKAPK5, ATM, HMGA1, HRAS, SPI1, CDKN2B, TP53, PLA2R1, OPA1, SMC5, MNT, TERF2, COMP, MAPK14

Column: 41540_2025_602_MOESM2_ESM.xlsx-Reprogramming_Energy_Metabolism-BNIP3
Genes (117): VEGFA, PTGIS, TERT, TGFB1, TWIST1, BRIP1, PDK1, EDN1, FGFR2, CLCA1, ZFP36L1, STUB1, SIRT1, SUV39H1, EGLN1, ANGPT4, MLST8, HILPDA, FABP1, TBL2, SCN2A, ERO1A, SLC8A3, PPARG, NDP, PRKCE, PDK3, LMNA, EGLN3, SDHD, NOTCH1, KCNMB1, MGARP, ADO, SIRT4, AK4, STOX1, KCNK3, MIEF1, EGR1, NKX3-1, VHL, PLK3, PRKAA1, MPL, RORA, KCND2, RPTOR, CASR, KCNK2, MYC, FOS, NFE2L2, ADAM8, DNMT3A, BAD, SUV39H2, UCN3, HYOU1, HMOX1, NOP53, NDRG1, OPRD1, P4HB, AQP1, CFLAR, PPARD, HIF1A, SFRP1, SRC, RBPJ, GATA6, ATF2, BMP7, PTGS2, CDKN1B, PCK1, MDM2, IRAK1, STC1, STC2, AQP3, BNIP3L, VASN, FMN2, HP1BP3, PINK1, NPEPPS, SIRT2, CPEB1, ATP7A, SLC9A1, MT3, TIGAR, CYBB, PHB2, MDM4, ACAA2, UBQLN1, SLC29A1, CPEB2, EPAS1, FAM162A, BCL2, CCNA2, DDR2, CBS, NDNF, PMAIP1, RGCC, TREM2, MTOR, PGK1, SLC2A4, TP53, HIPK2, CITED2

Column: 41540_2025_602_MOESM2_ESM.xlsx-Sustained_Angiogenesis-KLF4
Genes (334): C3AR1, CUL7, HOXA5, HGS, FUT1, LEP, CCM2, SEMA6A, PDCD10, TBX20, FGF18, CREB3L1, SPRY2, STIM1, COL4A3, SASH1, TGFBR2, HK2, TGFBR3, ATP2B4, NAXE, CMA1, RGCC, PLXND1, PDPK1, PDGFRB, HMGA2, ITGA5, ANXA3, MINAR1, AGO2, ADAMTS1, CXCR4, COL4A2, YAP1, FOXJ2, EMILIN2, MDK, CX3CR1, SEMA4A, SP100, HHEX, NRP1, SMAD1, GPR4, SOX17, GLMN, CCBE1, PDCD6, ENG, ABCC8, ATF2, VEGFC, STAB1, CTSH, EPN2, ISM1, SLC39A12, PROK1, NIBAN2, FGF9, TBXA2R, GJC1, ITGB3, EMC10, AGO1, RECK, DDAH1, CCR3, MT3, ZMIZ1, ITGAV, CCN6, SPINK5, AKT3, FOXC1, TNF, PIK3CD, ROBO1, PKM, ZFPM2, NPR1, HSPG2, RAPGEF3, ROCK2, STAT1, SMO, MYO1E, MAPK7, SEMA3E, FOXF1, WNT7B, THBS2, GHRL, CITED2, CITED1, TWIST1, ZC3H12A, C5AR1, TIE1, ANGPTL4, KRT1, NOS3, AGGF1, PTGIS, FGF1, WARS2, E2F2, APELA, QKI, TJP1, PRKD2, FBXW7, LRG1, ITGAX, KRIT1, ADAM12, BTG1, NR2E1, EMP2, WT1, EFNA1, SERPINF1, VTN, WNT5A, EPHA1, VASH1, EMILIN1, MYO18B, PIK3CG, ADM, PDCL3, SFRP1, ADGRB3, IL17F, ISL1, SFRP2, C3, CD34, ARNT, ANGPT4, CHI3L1, NFE2L2, ZFP36L1, CXCL8, ANGPT2, FKBPL, CEMIP2, ACKR3, HIPK2, TAFA5, NODAL, EGFL7, KLF2, TMIGD2, WNT7A, DCN, VEGFB, PTK2B, HRG, RASIP1, IL6, SEMA5A, CXCR2, ADGRB1, PDE3B, CYBB, BRCA1, GHSR, PAK4, SERPINE1, CYP1B1, TNNI3, CHRNA7, MYOCD, TSPAN18, SYNJ2BP, IL1A, TERT, TGFB1, RAMP2, SLC12A2, CDH5, RRAS, WARS1, EFNA3, ADM2, SIRT1, ACVRL1, HYAL1, TIPARP, ADGRB2, PPARG, JAK1, GADD45A, NF1, SGPL1, SIRT6, NTRK2, GPNMB, HMOX1, HAS2, SP1, PF4, TNFAIP3, GATA4, RHOJ, CAV1, RHOB, MTDH, ABL1, SOX18, HDAC7, CXCL10, PGF, ROCK1, ECM1, ERAP1, STAT3, AQP1, ZNF304, HSPB1, CELA1, RNH1, MYDGF, CLDN5, DLL1, YJEFN3, GRB10, ADAMTS9, NOTCH1, PRKD1, HIF1A, SULF1, JCAD, FLT1, GAB1, CEACAM1, DAB2IP, GREM1, BMPER, PAXIP1, PRL, CD40, SPARC, CCL24, TMEM100, IL1B, TBX6, EGLN1, FGF2, SETD2, NINJ1, TBX5, ETS1, VASH2, RLN2, FASLG, CNMD, TEAD2, THBS4, MECP2, PGK1, HSPB6, GATA6, JUP, TGFB2, ITGB1, FGF16, HOXA13, VEGFD, NPR2, CD160, JMJD8, TNMD, SPHK1, SMOC2, HEG1, PRKCB, ALOX5, HEY2, SARS1, F3, PRKCA, PML, SHH, ADGRA2, KLK3, CCR2, GATA2, ERBB2, PLK2, ANGPTL3, PLCG1, SPRED1, NPPB, ITGB8, FZD4, HIPK1, TNFSF12, CXCL13, THBS1, CTNNB1, PIK3CB, TSPAN12, FGF10, GLUL, PPP1R16B, EPHA2, XBP1, VEGFA, KDR, JUNB, EPN1, GRN, TLR3, IL10, RUNX1, TNN, FOXO4, CYSLTR1, ECSCR, CAMP, RASA1, FOXC2, WNK1, HLA-G, APLNR, APOH, TEK, AMOT, NKX2-5, HTATIP2, PTPRM
